Paper: PMC12640329
Source: Rummagene, which extracts columns of genes from supplementary tables. Genes are given as human symbols even where the study used another organism, and not in the table's order.

Column: 12035_2025_5494_MOESM2_ESM.docx-1-Gene
Genes (10): GIMAP7 MAMSTR PHACTR1 SOCS4 VAV3 SMU1 NBEAL1 SPSB1 GCKR TAPT1
